Source: Rummagene, which extracts columns of genes from supplementary tables. Genes are given as human symbols even where the study used another organism, and not in the table's order.

Genes (9): GAPDH, HMGCS2, HSPD1, IDH2, MDH2, OXCT1, PCNA, SDHA, TNNT2
Column: 41421_2022_447_MOESM6_ESM.xlsx-Sheet1-Table_S5_Antibodies_used_in_this_study
Caption: The primary antibodies used in immunohistochemistry and immunofluorescence staining are listed in Supplementary Table **S5**  Table S5

Paper: PMC9553951
